Paper: PMC6546022
Source: Rummagene, which extracts columns of genes from supplementary tables. Genes are given as human symbols even where the study used another organism, and not in the table's order.

Column: HEP4-3-795-s015.docx-0-Gene_Symbol
Caption: Click here for additional data file
Genes (100): ACAP1, ADAM8, APEX1, ARRB2, ATP5MC1, BCL6B, C16orf54, CASP1, CASP4, CCR5, CCR7, CCR9, CD2, CD244, CD27, CD3D, CD3E, CD4, CD48, CD69, CD86, CD8A, CDKN2B, CMTM1, CST7, CTLA4, CXCR3, CXCR6, DUSP6, EIF2B5, GRK4, GZMH, GZMK, IGSF3, IL17RC, IL2RG, ILDR1, IRF1, ITGB2, ITPR3, JAK3, KLRG1, KREMEN2, LAG3, LCK, LSR, LTK, MAP3K11, MAP3K14, MAPK13, METTL1, MID2, MKI67, NDUFA7, NT5E, NUDT5, PANK1, PARP9, PIK3CD, PLEKHH3, PPP1R10, PRC1, PRKAR1A, PRKCD, PSENEN, PSMC5, PTPRCAP, RAC1, RAC2, RAP2A, RHOD, RORC, RYK, S100A4, S100A6, S1PR4, SAXO6, SERPINB1, SIRPG, SIT1, SLAMF1, SOX4, SP100, SSTR1, SSTR4, STAT5A, TBC1D10C, TCF3, TCF7, TIGIT, TLR6, TNF, TNFAIP3, TNFSF13B, TWIST1, TWIST2, UBASH3A, VAV1, WAS, WNT3

Column: HEP4-3-795-s015.docx-1-Gene_Symbol
Caption: Click here for additional data file
Genes (480): AARS1, ABCF3, ABHD10, ABHD3, ACAP1, ACAT2, ACD, ACIN1, ACSL5, ACTL6A, ACTN1, ADAM8, ADPRS, AFDN, AGA, AHNAK, AIM2, AK2, ALDH18A1, ALG8, ANAPC13, ANKRD13D, APBB1, APOL2, AQP3, ARAF, ARAP2, ARFIP1, ARHGAP25, ARHGAP45, ARHGAP9, ARHGEF2, ARMC7, ARRB2, ASNS, ATP2A3, ATP5MC1, ATP5PD, ATP6V0B, ATP6V0D1, AUTS2, AVEN, BAD, BAG3, BATF3, BCKDHA, BCL9L, BPGM, BRCC3, BRMS1, BST2, BTBD2, BTN3A3, C16orf54, CARD16, CASD1, CBR3, CBR4, CCL20, CCM2, CCR2, CCR7, CD2, CD200R1, CD27, CD274, CD2BP2, CD37, CD3D, CD3E, CD40LG, CD48, CD52, CD69, CD8A, CDK5R1, CDK6, CENPQ, CHAC2, CHIC1, CHKA, CHRM3, CIAO2A, CISD1, CISH, CKS2, CLC, CLEC2B, CLEC2D, CLIC4, CORO1A, CPOX, CRLS1, CST7, CSTF2T, CTLA4, CTNNAL1, CXCR3, CXCR5, CXCR6, CXXC1, CYTH3, CYTH4, DACT1, DBNL, DCK, DCTN3, DDIT4, DDX60, DEF6, DENND3, DENND4A, DGCR2, DHCR24, DNAJC15, DNTTIP1, DOCK9, ECE1, EDC4, EEF2, EFHD2, EGLN2, EGR2, ELOB, ENO1, ENO2, ENOX2, EPHX2, EPSTI1, ERAP1, ERH, ERICH1, ERP27, F11R, FAAH2, FAM114A2, FAM171A1, FARSB, FBXO22, FCHSD1, FGD3, FHIP1B, FHOD1, FIG4, FLNA, FMNL1, FOSB, FRAT2, FRMD4B, FRMD8, FXYD5, GAR1, GBP1, GBP2, GBP3, GBP5, GCA, GET3, GLIPR1, GLIPR2, GLO1, GMIP, GSPT2, GTF3C6, GZMK, HADH, HDDC2, HDHD2, HGS, HIBADH, HLTF, HMGCR, HMGN4, HOXB2, HPCAL4, HPRT1, HSDL2, IARS1, ICAM3, ICOS, ID2, ID3, IDH1, IFI16, IFI44L, IFIT2, IL11RA, IL15RA, IL17RA, IL27RA, IL2RG, IL32, IL6R, INPP4B, IPO11, IRF2, IRF2BP2, IRS2, ISM1, ITGA5, ITGB2, JAK3, JAM3, JAML, JRKL, JUND, KDM5C, KLC2, KLF6, KRR1, KRT1, KRT10, L3MBTL3, LANCL1, LCK, LCP1, LDLRAP1, LGMN, LIME1, LIMK2, LIN37, LIPA, LMBR1L, LPAR2, LSR, LYAR, LYPLAL1, M6PR, MACO1, MAF1, MAL, MAN1A1, MANEA, MAP1LC3B2, MAP3K11, MAP3K14, MAP3K2, MAPK8IP3, MAPKAPK3, MAST3, MBD6, MBLAC2, MED15, METTL1, MFNG, MINPP1, MNT, MRPL1, MRPL24, MRPL35, MRPL58, MRPS31, MSH2, MTHFD1L, MTX1, MYADM, MYO9B, NBL1, NDFIP2, NDUFAF1, NFYB, NIF3L1, NIT2, NLRP1, NOSIP, NR1D1, NR4A2, NT5DC1, NUDCD1, NUDT16L1, NUMB, NUP37, NXT2, OAS1, OAS2, OASL, OSBPL7, OTUD6B, OXNAD1, P2RY10, PAK1IP1, PAPSS1, PARN, PARP9, PBXIP1, PCK2, PDCD1, PDIA4, PDIA6, PDLIM5, PDZD11, PEPD, PER1, PERP, PFDN4, PGM2, PI4KB, PIGK, PIGT, PIM2, PIP4P2, PLA2G2D, PLCD1, PLEKHO1, PLP2, PLPP1, PMEPA1, POLR2A, PRDM1, PRKCD, PSAT1, PSMA3, PSMB10, PSME1, PSME2, PTER, PTPRCAP, PUS3, PXN, PYGO2, PYROXD1, RAB35, RALB, RASSF3, RBBP8, RBM45, RCBTB2, RCN1, RDH11, RDX, RECQL, REXO4, RGS1, RGS14, RGS19, RHOG, RIDA, RNF25, RPL11, RPL18, RPL18A, RPL27, RPL39L, RPS19, RPS23, RPS6KC1, RRP12, RRP15, RTKN2, RWDD2B, S100A11, S1PR1, S1PR4, SAMD9, SAMD9L, SAP30, SASH3, SBNO2, SDHAF3, SELL, SELPLG, SESN3, SETD1B, SH2D3C, SHMT2, SIRPG, SIT1, SKAP2, SLAMF1, SLC16A7, SLC1A5, SLC25A12, SLC25A6, SLC35A1, SLC35C1, SLC46A3, SLC7A6, SLCO3A1, SNRPB, SNX16, SNX25, SP110, SP140, SPOCK2, SRBD1, SRCAP, SRXN1, STAT1, STAT2, STING1, STK11, STK40, STMN3, STRADB, SUPT5H, TAGLN2, TAMALIN, TAP2, TARS1, TBC1D1, TBC1D10C, TCEAL4, TCF7, TESPA1, TFB2M, TGDS, THAP1, THEMIS, TIA1, TIFAB, TIGIT, TIMM22, TLE3, TMEM126A, TMEM140, TMEM14A, TMEM14C, TMEM208, TMEM218, TMEM222, TMEM43, TNFAIP3, TNFRSF1A, TNFRSF1B, TNFSF10, TNFSF13B, TNFSF8, TNRC6C, TOB1, TOM1, TOMM5, TP53I13, TPP1, TRAFD1, TRIM21, TRIM39, TRIM5, TRIM62, TSPAN18, TSSK3, TUBA1A, TUBB2A, TUSC2, TUT7, TYMP, UBASH3A, UBC, UBE2H, UBE2L6, UBE2O, UBLCP1, UBN1, UGDH, UGP2, UNC119, UNC119B, UNC13D, USF1, USP11, USP21, UTP14A, VPS36, VPS4A, WDFY1, WDR77, WDSUB1, WWC3, XAF1, XPC, XRCC1, ZDHHC18, ZDHHC2, ZFYVE27, ZMYND11, ZNF181, ZNF441, ZNF558, ZNF592, ZNF638, ZRANB2

Column: HEP4-3-795-s015.docx-2-Gene_Symbol
Caption: Click here for additional data file
Genes (11): BATF, BCL6, BCL6B, CCR7, CD4, CXCR3, CXCR5, ICOS, IL12RB2, SLAMF1, STAT6

Column: HEP4-3-795-s015.docx-3-Gene_Symbol
Caption: Click here for additional data file
Genes (46): ADAM8, AJAP1, BSPRY, CCR1, CD1C, CLEC10A, CLIC2, COBL, COL24A1, CRYM, CTSG, CUX2, CXCR3, CYYR1, ENPP2, EPHA2, EPHB1, FLT3, FOSL1, GPM6B, GRAMD1B, IFITM1, IRF7, ITM2C, KCNK17, KRT5, LILRA4, LTK, MAP1A, MOXD1, MYBL2, MYO1E, NRP1, PACSIN1, RBMS3, RGS7, SCARA5, SCT, SH3BP4, SLC35F3, SLC7A5, SRPX, TACSTD2, TLR9, TNFRSF21, UBE2E3

Column: HEP4-3-795-s015.docx-4-Gene_Symbol
Caption: Click here for additional data file
Genes (38): ADAM28, AIM2, CD300A, CD37, CD40, CD79A, CD83, CD86, CEBPB, CNTNAP2, CPNE5, CXCR5, DSP, EAF2, FCER2, FCRL1, FCRLA, FYB1, HLA-DPB1, HLA-DQA2, HLA-DQB1, HLA-DRA, IGLL1, IL4R, IRF4, JCHAIN, LYN, MICAL3, MS4A1, PKIG, SCN3A, SELPLG, SLC38A11, STAT6, SYK, TNFRSF13B, TNFRSF17, TYROBP
